Paper: PMC9066576
Source: Rummagene, which extracts columns of genes from supplementary tables. Genes are given as human symbols even where the study used another organism, and not in the table's order.

Column: EC-21-0594.nxml--Abbreviation
Caption: machinery for vitamin D including VDR, DBP and the various CYPs is provided in **Table 2**  History of the main protein components of the specific* vitamin D signal transduction machineryDBPVDRCYP2R1CYP27B1CYP24A1
Genes (5): CYP24A1 CYP27B1 CYP2R1 DBP VDR
